Source: Rummagene, which extracts columns of genes from supplementary tables. Genes are given as human symbols even where the study used another organism, and not in the table's order.

Genes (1164): CHEK1, UCHL5, PWWP3A, DUSP1, SESN2, MCM10, OARD1, USP1, SPRED1, WEE1, RNASEH1, AKT3, NKX3-1, POLR2H, WDR4, TP53BP1, HELQ, CUL4B, EHMT2, PRIMPOL, BRD8, WAPL, PARG, EEPD1, NDRG1, CINP, DEK, RBMS1, KLHL22, ALKBH1, SHPRH, EYA2, XPC, BCL2L1, MAPK3, GTF2H2, WAC, ATM, ABRAXAS1, IKBKB, WRNIP1, POLRMT, SF3B3, ORC2, NFIC, ZSWIM7, RAD21, EYA3, DBF4B, MCM4, TEX14, RPA2, MCMBP, MAS1, EGFR, UPF1, HASPIN, POLE, CDKN2AIP, FBXO4, EEF1E1, CBX3, GINS2, HSF2BP, PLCG1, RNASEH2C, PRP4K, BABAM2, MCM7, SMYD2, MEIOC, FBXO5, UACA, SLX4, UBE2E2, LIG1, CDCA5, TNFAIP1, GGN, OGG1, MEIKIN, KMT5C, ERCC2, PHLDA3, DPF1, EPC1, IFNGR1, NDC1, LIG4, NPAS2, NEURL4, NEDD4, CCND1, ZW10, SLX1B, CIP2A, RBBP7, RRM1, WDR76, TAF1, MAP2K6, POLH, ASH2L, FOXO1, FH, ERCC4, AUNIP, PARPBP, CBL, CTLA4, LRWD1, POLR2D, CBX5, SLFN11, KLHL15, VRK2, SOX4, TSN, FNIP2, DDB1, DCLRE1A, UBE2D3, SUPT3H, TK1, TADA3, RECQL, SMARCD3, RNF126, HORMAD1, YEATS4, USP44, OTUB1, ESCO2, CLU, PAK1, FAF1, CDKN1A, DUT, UFL1, JAK1, WNK3, ATF2, CFAP410, VPS72, TOP6BL, SPINDOC, TRIP12, RTF2, STRA8, PALB2, CDK7, DDX1, WNK1, PTPN11, POLR2J3, MAD2L2, INO80C, TOPBP1, LPIN1, FEM1B, CCNA2, CDK5RAP2, PIK3R3, MGME1, UBE2A, PPP3R2, MRE11, XRCC1, DOT1L, DELE1, FAM111A, CD3D, SUPT16H, PARK7, FOXN3, CD3G, PRDM9, ARID1B, NABP1, IFI16, H1-6, BTG2, ERCC8, RFC4, MAPKAPK2, TIPRL, TEX15, KASH5, BAK1, TFDP3, FMR1, TFPT, TIPIN, TPT1, RNASEH2A, ATP23, CENPS, MAD2L1BP, IRF3, SWSAP1, LCMT1, HELLS, HSF1, BAZ1A, USP28, IFNGR2, RBBP5, MCM8, IHO1, MSH2, POLR2K, MAP2K2, TOP1MT, HIF1A, EP300, ANKRD17, GTF2H5, SUPT20H, DMAP1, RASSF1, EXOSC10, ING4, TLK1, REXO4, CCNE1, PCLAF, E4F1, VPS4A, USP51, DYRK3, PSMD10, WNK2, MYC, PDS5A, SETD1A, SLX1A, MRNIP, HIPK1, NSD2, INO80E, ZGRF1, NFIB, SFN, PSEN1, RPS3, ATXN7L3, KPNA1, CDC20, KRAS, ZNF432, ESPL1, AP5S1, MSH6, CHAF1A, SAMHD1, H1-4, POLD4, CCNE2, PTMS, POGZ, RAD51C, H1-8, BUB1, TP73, RAD51D, GLI1, ATRX, MCL1, XRCC6, SMC3, JADE1, DTL, MUS81, TTI1, MBD4, FAM111B, UBA6, EML4, SLF1, EREG, SENP3, INO80, CTC1, ANKRD31, CHTF8, LCK, TOP1, TENT4A, BCL7C, NFIX, CHRNA4, MCM2, RBM24, APBB1, NRDE2, RAD17, TP53, PHF13, EPC2, SNAI1, UBE2U, RPTOR, BRCA1, SUPV3L1, PARP3, MUTYH, TMEM161A, SHLD2, MAPK12, AURKB, CDC7, POLE2, CHCHD4, HDAC3, PCNA, DPF3, ASF1B, INIP, CDKN2D, MPND, PIK3CD, WRAP53, POLN, TDP2, APC, POLD2, BAG6, RAD23A, TREX2, CRY1, CDC14B, XRCC3, CD74, SPIDR, DMC1, PIAS1, HMGB2, MMS19, CDK5RAP3, KNTC1, NFKBIA, ANKLE1, PARP2, MSH5, ACTR5, CDKN1B, UVSSA, NAE1, CNOT12, ZBTB1, CD3E, BAD, FLYWCH1, PMS2, ZC3H12A, MAP2K1, IKBKE, HMGA2, NUF2, USP37, PRKCQ, POLG, NONO, JAK2, USP3, CDC45, XPA, TIGAR, IMMP2L, FANCG, ZPR1, DYRK1A, FBXO6, POLG2, CD28, RFWD3, SMARCD2, HCRT, PIK3CA, CETN2, ACKR3, H1-3, WDHD1, TAF6L, USP47, BRSK2, AIM2, RMI1, GINS4, NRAS, RECQL4, SHLD1, MRGBP, PPP4C, APAF1, TTC5, TNFRSF1B, BATF3, BRCC3, SHLD3, RAF1, TEX12, MACROH2A1, NPM1, CBX8, H1-5, MYO6, NEK4, MBTPS1, SYF2, BCLAF1, MAP3K3, PML, CSNK2B, GTF2H1, TICAM1, JMY, HMGB3, NRBP2, ZCWPW1, PLK5, TDP1, PIK3CB, POLR2I, CSNK2A1, KAT2B, NASP, RBM14, RASGRP1, PARP9, MDM4, CUL4A, POLR2J2, RNF169, SMC6, EME2, INO80B, SETD2, PRKDC, NFRKB, DGCR8, MCM5, H1-10, GTPBP4, TAF5L, OOEP, NYNRIN, RINT1, FBXW7, SMCHD1, BRAT1, PPP4R2, ORC6, NPM2, RBBP4, MICA, PAXIP1, ING5, EMSY, MORC2, TSPYL2, NUDT16L1, ZNF365, ZAP70, JADE3, PLK1, ACTL6B, NFIA, NFKBIB, RAD21L1, SPATA22, GMNN, STK11, TOP3A, NOP53, UIMC1, DHX9, CD247, HERC2, MSH4, MLH1, RAD54B, DNTT, PSMG2, BRSK1, FMN2, EPHA2, H2AX, FBXO31, BATF2, JADE2, CASP9, ZWINT, DDX5, BCL7B, FBXO45, TADA2B, MYD88, AICDA, DYRK2, GEN1, GTF2H3, SUSD6, INTS3, RPA1, CAMSAP3, SYCP1, PPM1D, TTI2, BBC3, HIC1, TAF10, CD4, GNL1, SFPQ, RAG1, TERB1, DCUN1D5, RBX1, MDC1, TRIAP1, CDK1, CDK2AP1, POLQ, NCOA6, CCAR2, PRKCG, NOC3L, CASP2, BRME1, TMEM109, CDIP1, ZBTB40, CBX1, MARF1, PELI1, RNF138, KMT5B, C14orf39, FOXO3, PMAIP1, TNF, YJU2, WDR48, APLF, DBF4, ZNF830, ETAA1, MACROD1, KAT2A, PRIM1, CDK9, MCRS1, RUVBL2, DDX11, FANCD2, BCL7A, MCM6, LMNA, HELB, CHRAC1, PURA, NIPBL, DNA2, DGKZ, ATXN7, UBA1, DCPH1, ALK, ANAPC15, TAOK3, CHMP4C, ENDOV, SFR1, PTEN, TADA1, MSH3, ASTE1, MPG, SMARCA5, HROB, HTATSF1, SGF29, TLR4, RAD18, ORC3, DSCC1, CENPF, USP22, DDIT4, POLD1, PHF1, PSMD14, SNW1, TTK, IRF7, RADX, METTL3, PSMC3IP, MORF4L2, MOAP1, IFNG, RNASEH2B, KAT5, EYA1, RECQL5, ZRANB3, GLI2, MCM3, THAP9, ATMIN, PIK3R2, TERF1, RPS6KB1, PLA2R1, CLOCK, RPA3, CYREN, PIERCE1, NBN, KAT7, USP16, CDK2, ACD, TTF2, MCIDAS, USP45, MBTD1, SUPT7L, BOD1L1, ZMPSTE24, ELL3, HUS1B, REC114, NRBP1, NME3, KMT5A, CHD2, POLR2G, WDR18, PAXX, PYCARD, DDIAS, ACVRL1, POLR2J, FUS, SPATA18, PRMT1, BRCA2, SMG1, POLR2C, MGMT, POLR2A, PPP2R5C, ATAD5, CEBPG, KIF22, ZFYVE26, NUGGC, FYRD1, PTTG2, TANK, GTF2H2C_2, ZBTB38, CRIP1, HTRA2, ACER2, DYRK1B, SMUG1, MDM2, TREX1, CD274, MBTPS2, H1-0, LIG3, SPIRE2, MAP2K4, DYNC1LI1, PABIR1, SGK1, SET, UBE2V1, ZMAT3, SIRT7, TAOK2, STK38, MLST8, CCDC117, NEK11, CDC5L, TICAM2, PRAP1, POLD3, SMARCB1, RIF1, NEIL3, MAD2L1, H1-7, POLE3, REV3L, CLSPN, MND1, POLR2F, DCLRE1B, SOD2, HMGB1, NFAT5, MSL2, SKP2, CDC34, TOP3B, FANCA, MARCHF7, GTF2H2C, AEN, MAPK1, STK33, HLTF, AKT2, AXIN2, ATRIP, ING3, SPC24, PSME4, RFC2, TOPORS, MCMDC2, BABAM1, SPIRE1, FEN1, APEX2, PPP3CA, MLH3, BIVM-ERCC5, POT1, SHISA5, PCID2, SMARCC2, ACTL6A, E2F1, TLR9, CCNB1, SPDL1, TRIM32, FZR1, CRADD, EGLN3, SMC1A, GRWD1, CEP63, ATF1, POLK, RAD50, NUDT1, ABL1, BLM, UBE2T, RNF212, SUN1, NEIL1, SEM1, KDM2A, TTF1, ZBTB4, TAF6, FANCF, ENPP7, CHCHD6, BCL2L11, UVRAG, EYA4, SNAI2, RPA4, GADD45A, CSNK2A3, XIAP, FOS, WAS, TAF7, MAJIN, METTL4, DYNLL1, WRN, KCTD13, FANCB, SUMO1, MACROD2, UBE2B, CDKN2A, BATF, FBH1, PPP1R15A, RAD1, CDK3, SMARCC1, NSMCE2, BCL2, MAPK13, RFC3, USP10, RBBP6, CDC6, C1QBP, VCP, SSBP1, CD44, SF3B5, SMARCA4, CCDC13, SP100, CHTF18, HPF1, IK, ERCC1, NUAK1, FAAP20, NSMCE1, DCLRE1C, NT5M, STUB1, LAT, MIF, SIN3A, ALKBH7, SMARCAD1, MAPK14, SPRTN, CCNG1, RAD51, ORC4, URI1, HRAS, NFATC4, TERF2, CSNK2A2, ENDOG, BRIP1, PROX1, MUC1, TIRAP, SKIL, CHAF1B, SPC25, POLA2, MSX1, ALKBH3, KHDC3L, POLI, ERCC6L, CDC42, MASTL, RAD23B, NFKB1, RTEL1, VRK3, RFC5, TRIM39, OBI1, CHD1L, LYN, VRK1, ANKRD1, MAP3K20, BCL2L2, RPS6KB2, IER3, AP5Z1, RAD51B, ZNF207, FOXO4, NAP1L1, CASP3, RMI2, WNT1, MTA1, RHNO1, MEN1, DTD1, CHFR, STAT3, PPP3CB, UBE2V2, RAD9B, TERB2, ID3, CSNK1E, TRIP13, UBQLN4, POLR2M, MAPK15, ATR, REC8, CDC25A, ACTR2, RNF212B, PPP3R1, ESCO1, GRB2, RELA, MNAT1, XRCC5, BOK, UBE2N, STAT1, TLK2, ARID1A, CCNK, SMC5, ASF1A, MEIOB, SIRT1, BRD7, MEAF6, RFC1, UBE2W, NEIL2, ALKBH8, KNL1, KPNA2, SUV39H1, GINS1, MAP2K3, TAF5, SMARCA2, CCNH, TONSL, PPP1CA, TRIM28, MAGEF1, SMARCE1, POLB, ERCC3, TAF12, HINFP, ZWILCH, INTS7, CIZ1, GNB1L, EIF2AK4, TWNK, APEX1, FOXP1, ATAD3A, NSMCE3, RRM2B, HDGFL2, TELO2, EXD2, SDE2, ING2, PNKP, SKA1, MAEL, TOP2B, TICRR, PIDD1, BID, TAF4, PTPN6, ZDHHC16, PLK3, DACH1, INO80D, NACC2, PRIM2, MCM9, ZBTB7A, MTREX, VAV3, PDS5B, PBRM1, FANCL, JUN, MEI4, DPF2, FANCM, RUVBL1, RNF113A, CHUK, POLR2B, UBA7, YY1, MAD1L1, BCL2A1, PRPF19, H1-1, GDF2, SETMAR, MTOR, MNDA, TLR2, SETD7, NSMCE4A, PDCD1, TP63, NABP2, BRD4, SKA3, TAF9B, ERCC6, NFATC1, TRRAP, SMARCAL1, BCCIP, TNFRSF1A, TOP2A, DNAJC2, ACTB, DONSON, CIB1, GFI1, TAOK1, EXO1, SETX, ZNF668, NTHL1, RNF8, TDG, HNRNPK, PRKCD, PPP5C, PIAS4, RAD51AP1, PPP4R3A, YAP1, CDCA8, MMS22L, XRCC2, NUPR1, WIZ, RAD9A, CDT1, NUCKS1, ZFYVE19, CEP164, POLR2L, PTK6, PTTG1, NUPR2, UCN, BARD1, IFFO1, BACH1, BCL6, TRAF6, CHEK2, PTTG1IP, BUB3, RPS27L, UHRF1, TPR, PMS1, HIPK2, SFRP2, CHD4, FANCC, NFKBIE, RNF168, FGF10, TAF2, POLM, NHEJ1, GTF2H4, MCTS1, PPP4R3B, RBBP8, SPDYA, NFATC2, PAGR1, DTX3L, SIRT6, PHF10, EGF, FAN1, ORC1, GINS3, ARID2, SLF2, UNG, BCL2L10, XRCC4, BAZ1B, UBR5, CXCL12, KDM1A, IL7R, CREBBP, INCENP, ERCC5, RPL26, FOXM1, ZNF385A, PARP4, CGAS, AKT1, VCPIP1, EP400, KDM4D, BCL3, FGFR1, ADRA2A, APTX, HMCES, EME1, S100A11, H1-2, FIGNL1, PPP3CC, PARP1, REV1, STXBP4, BUB1B, TIMELESS, PPP1R10, SPRED2, NFATC3, MAPT, MORF4L1, HUS1, RAD52, PIK3R1, DNAJA3, ADPRS, PPP4R3C, NSUN2, TRAIP, ZMYND8, SMARCD1, P3R3URF-PIK3R3, TAF9, C9orf78, SYCP3, TERF2IP, POLA1, GIGYF2, DNMT1, POLE4, TFIP11, HDAC10, EID3, DDIT3, DDB2, ORC5, SWI5, GMNC, SIRT4, STN1, MAPK11, POLL, PIF1, TWIST1, RAD54L, SSRP1, BRPF3, NDC80, POLR2E, KIN, BAX, ACTR8, IKBKG, CIDEB, BIRC5, ENY2, SPO11
Column: ADVS-13-e21949-s002.xlsx-Table_S5-Unnamed_0; ADVS-9999-e21949-s002.xlsx-Table_S5-Unnamed_0

Genes (16): REV1, LIG1, EXO1, POLE, FEN1, RAD50, BLM, RAD52, RAD51, POLE2, CHRAC1, HLTF, MRE11, CDC45, POLB, RNASEH1
Column: ADVS-13-e21949-s002.xlsx-Table_S15-Unnamed_5; ADVS-9999-e21949-s002.xlsx-Table_S15-Unnamed_5

Paper: PMC13334657
